Paper: PMC7679365
Source: Rummagene, which extracts columns of genes from supplementary tables. Genes are given as human symbols even where the study used another organism, and not in the table's order.

Column: ott-13-11669.nxml--Gene
Caption: addition, TFDP1 plays a second important role in regulating CDH1, CNTNAP2, KRT19, and MSX1 (**Table 9**)  The Main Related TFs of Hub GenesMAZTFDP1PPARGNR2F1DMAP1EZH2ELF3CHD1BCORE2F5JUNDSMARCA5
Genes (13): EPCAM, DAB2, JAG1, MYC, OAS1, CDH1, KRT19, MMP9, MSX1, GAPDH, CCND1, TBX1, MMP2

Column: ott-13-11669.nxml--Name
Caption: addition, TFDP1 plays a second important role in regulating CDH1, CNTNAP2, KRT19, and MSX1 (**Table 9**)  The Main Related TFs of Hub GenesMAZTFDP1PPARGNR2F1DMAP1EZH2ELF3CHD1BCORE2F5JUNDSMARCA5
Genes (10): JAG1, CDH1, EPCAM, MSX1, PTGES, KRT19, OAS1, DAB2, CNTNAP2, TBX1

Column: ott-13-11669.nxml--TFs
Caption: addition, TFDP1 plays a second important role in regulating CDH1, CNTNAP2, KRT19, and MSX1 (**Table 9**)  The Main Related TFs of Hub GenesMAZTFDP1PPARGNR2F1DMAP1EZH2ELF3CHD1BCORE2F5JUNDSMARCA5
Genes (12): EZH2, JUND, BCOR, CHD1, DMAP1, E2F5, ELF3, MAZ, NR2F1, PPARG, TFDP1, SMARCA5
